Paper: PMC5659017
Source: Rummagene, which extracts columns of genes from supplementary tables. Genes are given as human symbols even where the study used another organism, and not in the table's order.

Column: 13148_2017_418_MOESM2_ESM.docx-0-Gene
Caption: fully adjusted model reported in [16] in relation to maternal pre-pregnancy BMI (n = **2**)  Comparison of top CpG sites (p-value < 10−4) found in EWAS of active ED versus controls with results from ALSPAC study of maternal pre-pregnancy BMI. Table S2. Comparison of top CpG sites (p-value < 10−4) found in EWAS of past ED versus controls with results from ALSPAC study of maternal pre-pregnancy BMI. Table S3. Comparison of top CpG sites (p-value < 10−4) found in EWAS of active ED versus controls with results of sustained maternal smoking in pregnancy. Table S4. Comparison of top CpG sites (p-value < 10−4) found in EWAS of past ED versus controls with results of sustained maternal smoking in pregnancy. (DOCX 49.2 kb)
Genes (106): ADK, ALKAL2, ANKFY1, ANKS1B, ANKZF1, ARHGEF10L, ATP10B, B3GNT9, BCAN, BHLHE41, BRINP2, BTBD2, CCNL2, CDC42BPB, CKB, COTL1, DCTN6, DENND2C, DNAH5, DNAJB6, DNAL4, DYRK1A, EBF3, EIF3B, EIF5A, EMC3, EYA4, FAN1, FBXL7, FDFT1, FOXB1, FRMD8, GFI1, GIPC3, GLRX, GNA13, GNAL, H2AC19, HDAC9, HGF, HOXD9, HS3ST3B1, HSPA9, ICMT, IFNGR2, IGSF10, INPP5A, IRX3, L3MBTL4, LHX5, LRP1, MACF1, MATN2, MCF2L2, MEGF6, MGA, MITF, NEK2, NEURL1B, NFKB1, NMT2, NNT, NPB, NRG1, NUP98, ODR4, OMA1, PALLD, PGBD5, PIGG, PIGV, PLXDC1, PRDM16, RAB40C, RABGAP1L, RAVER2, RAX, RBM15B, ROPN1B, RSPO1, SCIN, SDK1, SGCE, SH3GL1, SHD, SIGMAR1, SLC71A1, SMAD3, SMG6, SNRPF, SNU13, STK39, SYT2, TARS3, TBC1D15, TMTC4, TSGA10, TSPAN12, TUB, UBE2O, UNC13A, WDR5, ZC2HC1B, ZNF529, ZNF585A, ZNF70

Column: 13148_2017_418_MOESM2_ESM.docx-1-Gene
Genes (22): AGPAT4, CTPS1, ETS1, HOXB2, HPCAL1, HTR5A, KCNK15, KRTAP6-2, LGALS2, LOXL1, LOXL2, PRDM8, RBM42, RGMA, SCNN1A, SERINC5, SHANK2, SLC5A8, SLC7A5, TAGAP, TRMT61A, UBTF
